Paper: PMC5494147
Gene lists read by software from the paper's tables and supplementary files (Rummagene). Names were converted to human gene symbols, whatever the organism studied; row order is not kept.

Column: v1.xml-Table_1-Unnamed_0
Genes (7): HDAC1, HDAC10, HDAC2, HDAC3, HDAC5, HDAC6, HDAC8
